Paper: PMC3378977
Gene lists read by software from the paper's tables and supplementary files (Rummagene). Names were converted to human gene symbols, whatever the organism studied; row order is not kept.

Column: main.nxml--Gene
Caption: In co-culture, their gene expression was significantly upregulated compared to controls (Figs. 2A, F; **Table 2**)  Tumor cell contribution to the MMP and TIMP expression in co-culture of SCC-25 cells and CAFsMMP-1MMP-2MMP-3MMP-7MMP-9MT1-MMPTIMP-1TIMP-2TIMP-3
Genes (7): MMP9, MMP2, MMP7, MMP3, TIMP3, TIMP1, MMP14
